Source: Rummagene, which extracts columns of genes from supplementary tables. Genes are given as human symbols even where the study used another organism, and not in the table's order.

Genes (9): EIF2AK3, ERN1, HMOX1, HSPA5, IL1B, MAPK14, NLRP3, NQO1, STAT3
Column: IJBMS-27-466.nxml-Table_1-Gene

Paper: PMC10897554
